Gene lists read by software from the paper's tables and supplementary files (Rummagene). Names were converted to human gene symbols, whatever the organism studied; row order is not kept.

Genes (6): TP53, NF2, STUB1, HSPA1A, VHL, WT1
Column: v1.xml-Table_1-Protein

Paper: PMC4339030
